Paper: PMC10604317
Gene lists read by software from the paper's tables and supplementary files (Rummagene). Names were converted to human gene symbols, whatever the organism studied; row order is not kept.

Column: antioxidants-12-01874.nxml--Gene
Caption: TNF-α treatment were confirmed in cells from different vascular beds (GEO: GSE156116, GSE2638, GSE138991) (**Table 1**)  Piezo1 and mechanosensing-related transcript levels in response to TNF-α treatment in diverse endothelial cell typesPIEZO1Pulmonary arterySkin microvascularKLF4YAPNFKB1NFKB2
Genes (5): PIEZO1, NFKB1, NFKB2, KLF4, YAP1
